Gene lists read by software from the paper's tables and supplementary files (Rummagene). Names were converted to human gene symbols, whatever the organism studied; row order is not kept.

Genes (8): IL18, IL22, IL15, TNF, IL10, IL6, IL11, IL17A
Column: main.nxml--Cytokine
Caption: As mentioned, cytokines have an important role in regulating intestinal inflammation and homeostasis (**Table 1**)  Cytokines Involved in the Development of CRCTNFIL-6TGF-βIL-1βIL-11IL-23IL-22IL-17AIL-18IL-8IL-15IL-10

Paper: PMC6889474
